Paper: PMC8460804
Gene lists read by software from the paper's tables and supplementary files (Rummagene). Names were converted to human gene symbols, whatever the organism studied; row order is not kept.

Column: 41598_2021_98289_MOESM2_ESM.csv--Gene
Caption: DTIs with 565 (FDA-approved and experimental) drugs targeting 172 genes (Fig. 2c, Supplementary Table **S2**)  Supplementary Information 2
Genes (172): OPRM1, GRIN2A, GRIN2D, SLC18A2, ADORA1, SCN3A, GRIN2B, ADRB3, RNASE1, RARA, PDE3A, PGR, GRIN2C, PTGS1, ADRA1A, ABL1, HTR2C, NCOA1, CACNA1H, KCNN4, GABRG3, FGFR1, HTR2A, PLA2G2A, FKBP1A, ADRA2B, SCN5A, ADORA2A, RXRG, HDAC2, F10, ADRA1D, UQCR11, RYR1, GPER1, PDE4A, ADORA2B, PDE10A, ESR1, ADRB1, ADRA1B, NOS2, GABRD, SCN4A, GRIN3B, GABRA2, TYMS, GRIA1, CSNK2A1, DRD3, UQCRH, PDE4C, LY96, SCN1A, AKR1B1, KDR, NOS1, PDGFRB, SCN9A, CACNA1I, HTR1A, MAOB, CALM1, PDGFRA, KCNJ11, PPARA, GABRG2, CACNA2D2, ITPR1, CHRM4, PLAU, PDE4B, MAOA, UQCRC1, GRIN1, FLT1, FGFR3, ESR2, DRD5, RARG, GLTP, CACNA1B, CACNA1A, GABRE, CACNA1F, HTR7, HTR1D, CACNG1, CHRNA7, NR3C2, NOS3, PIK3CD, DRD1, FLT3, SCN10A, GABRA5, PTGS2, MAPK1, HRH2, GABRA3, CACNA1S, CA3, PKIA, CHRNB4, GABRB3, ADRA2A, HTR6, LCK, UQCRC2, HTR1E, CACNB4, GABRG1, SHBG, HTR1B, CHRNA6, PDE5A, RXRA, ANXA1, DRD2, CA9, GSK3B, CACNA2D1, PIK3CG, PPARD, CPA1, ADRB2, SLC6A4, CA4, SRC, PIK3CA, SLC6A3, CSF1R, OPRK1, SCN1B, LTF, DHFR, RET, UQCRQ, AHR, FGFR4, SCN2B, GRIK2, FLT4, CHRNA4, KIT, KCNA1, GABRA6, TLR4, RHO, NR1I3, OPRD1, GABRR1, DRD4, CACNA1E, RXRB, HTR2B, GRIN3A, SLC6A2, SLC12A3, CACNB1, SCN8A, CACNB3, FGFR2, PDE4D, RARB, CASP3, GABRA4, ALOX5, SCN3B, CACNB2, GABRB2, ADORA3

Column: 41598_2021_98289_MOESM3_ESM.csv--Gene
Caption: Supplementary Information 3
Genes (131): OPRD1, CACNA1I, FGFR3, CHRNB4, ADH1C, GRIN2D, HTR2A, NOS3, SCN1A, HTR2B, PPARA, CSNK2A1, ADRA1A, HTR1E, ADRA2A, CACNB1, GABRG2, DRD5, ADRB2, NR3C2, GABRB2, KCNA1, PTGS2, UQCR11, DRD3, CACNB3, ADRB1, ADRA1D, CACNA2D2, GABRG1, CACNA2D1, UQCRC2, RXRB, CACNA1F, NOS2, RET, ADRA2B, GRIN1, HTR1A, GSK3B, PDGFRB, UQCRC1, GABRA3, GABRA6, GRIA1, HTR6, TNNC1, FGFR2, PDE3A, RARA, CALM1, CACNA1S, UQCRQ, GABRA5, PPARD, PDE4D, FLT4, SLC6A2, DHFR, GRIN2B, ABL1, HTR1B, HTR2C, RXRG, DRD4, GABRA2, SCN10A, ESR1, MAOB, ATP2C1, OPRM1, DHODH, RARB, SLC6A4, PDE4B, CACNB2, CACNA1C, CACNB4, CSF1R, HTR1D, GABRE, KIT, CA4, GRIN3B, HSD17B2, SCN1B, DRD1, ADORA1, GRIN3A, ADORA2B, PDGFRA, KDR, HTR7, FLT3, SCN3A, PLA2G1B, ADORA2A, FGFR1, CA3, FLT1, SCN8A, UQCRH, PIK3CG, FGFR4, CES1, GABRA4, PTGS1, PDE5A, OPRK1, GRIA2, SLC6A3, SCN4A, PGR, CHRM4, ADRB3, RNASE1, MAOA, RARG, GABRR1, ESR2, GRIN2C, PDE4A, SHBG, GRIN2A, ATP5F1D, DRD2, PDPK1, GABRD, SLC18A2, GABRB3, RXRA

Column: 41598_2021_98289_MOESM10_ESM.csv--Gene
Caption: contain 185 DTIs targeting 49 common neighbor genes with 149 drugs (see Supplementary Table **S10**)  Supplementary Information 10
Genes (49): GABRA3, FGFR3, PDGFRB, CA9, NOS3, GABRG2, DRD3, CALM1, FLT3, FLT4, HTR1A, SCN1A, PPARD, FGFR4, TLR4, RXRA, KDR, FGFR2, MAOA, ADRB2, NOS2, KCNA1, CACNA2D1, PDE4A, PDGFRA, PDE4C, SCN3B, OPRK1, HTR2C, AKR1B1, ESR2, OPRM1, CHRM4, LCK, ALOX5, PDE4D, RARA, ANXA1, HTR2A, SCN2B, PTGS2, PDE5A, PDE10A, MAOB, MAPK1, PDE3A, PTGS1, CASP3, ABL1
